Paper: PMC12903488
Source: Rummagene, which extracts columns of genes from supplementary tables. Genes are given as human symbols even where the study used another organism, and not in the table's order.

Column: 12967_2025_7595_MOESM1_ESM.xlsx-Table_S1-Unnamed_1
Genes (5): GC, HYCC1, FBN2, PC, QPCT

Column: 12967_2025_7595_MOESM1_ESM.xlsx-Table_S1-Unnamed_13
Genes (57): CHEK2, RECQL4, MSH2, EXT2, MSH6, MUTYH, TERT, CDH1, PMS2, XPA, RET, ERCC2, BRCA2, PTPN11, BRIP1, RAD51C, ATM, FANCI, BUB1B, FANCM, SDHC, BLM, ERCC5, MSH3, UGT1A1, TP53, RUNX1, FH, PTEN, WRN, PALB2, STK11, FANCG, NTRK1, FANCD2, NF1, NBN, AXIN2, MLH1, FLCN, FANCL, NTHL1, ERCC3, RAD50, BRCA1, BARD1, PRSS1, FANCA, SDHA, APC, FANCE, SDHB, EPCAM, RAD51D, FANCC, CDKN2A, SMAD4

Column: 12967_2025_7595_MOESM1_ESM.xlsx-Table_S8-Supplementary_Table_S8_Distribution_of_PGV-positive_patients_and_gene-level_PGV_frequencies_across_hospitals
Genes (42): ERCC2, NBN, WRN, BRIP1, RAD50, CHEK2, NTRK1, RAD51C, FANCE, ATM, CDH1, MSH2, RAD51D, FANCC, RECQL4, BARD1, MSH6, CDKN2A, SDHB, FANCI, BUB1B, MLH1, FANCM, PALB2, TP53, BLM, NF1, MUTYH, FANCA, PMS2, XPA, SDHA, EXT2, PRSS1, MSH3, BRCA2, RUNX1, ERCC5, APC, FH, BRCA1, EPCAM
